Paper: PMC13585602
Source: Rummagene, which extracts columns of genes from supplementary tables. Genes are given as human symbols even where the study used another organism, and not in the table's order.

Column: SupplementaryFile1.pdf-1-Target
Genes (5): FOXP3, CXCR5, CD8A, PTPRC, CD4
